Gene lists read by software from the paper's tables and supplementary files (Rummagene). Names were converted to human gene symbols, whatever the organism studied; row order is not kept.

Genes (23): RPL12, RPL13A, RPL14, RPL18, RPL18A, RPL21, RPL22, RPL24, RPL27A, RPL28, RPL30, RPL31, RPL36, RPL7, RPL8, RPLP0, RPS11, RPS13, RPS16, RPS20, RPS21, RPS5, RPS9
Column: pone.0080425.s014.xlsx-ribosome-Gene_Names
Caption: Plots of normalized category averages (Fig. 6) and full data are presented (Fig. S6-7, **Table S5**)  Protein categories used for analysis in Figures 6 , 7 with their data from stSILAC and pcSILAC : stSILAC ratios, decay and synthesis rates, fluxes, functional protein annotations (XLS). (XLSX)  Click here for additional data file

Genes (74): ABCE1, ACACA, AHSA1, BYSL, CAMK4, CASP2, CDC20, CDK5, CDK6, CENPF, CHEK1, CORO1A, CSK, CSNK1A1, CWF19L1, DDX5, DHFR, DNAJA1, DNAJB1, EIF2AK2, EIF2S3, FANCD2, FANCI, FARSA, FASN, FDFT1, FYN, GMPS, GRK2, GTF3C5, HCFC1, HSP90AA1, HSP90AB1, HSP90B1, HSPA1A, ILK, IRAK4, ITK, LCK, LRRC47, MAP2K2, MAP2K4, MAP4K1, MLH1, MTCH2, MTOR, NEK9, NSUN5, NUP188, NUP205, NUP37, NUP85, OGT, PAFAH1B1, PKN1, PLK1, PRKAR1A, PTK7, RABGGTA, RB1, RNH1, ROCK1, SERPINH1, SMU1, SRPK2, STK38, TAOK3, TBCE, TELO2, TOE1, TRAP1, TRMT6, UMPS, ZAP70
Column: pone.0080425.s015.xls-mRNA_levels-stSILAC-pcSILAC-Gene_names; pone.0080425.s015.xls-mRNA_levels-stSILAC-pcSILAC-Gene_Nanostring; pone.0080425.s015.xls-mRNA_levels-kinetic_param-Gene_name
Caption: the BRCA1-associated ATM activator 1 (BRAT1), and the UDP-N-acetylglucosamine-peptide N-acetylglucosaminyltransferase 110 kDa subunit (OGT) (**Table S6**)  mRNA levels measured by Nanostring for 88 selected proteins, reported with values from stSILAC and pcSILAC experiments (XLS). (XLS)  Click here for additional data file

Paper: PMC3842317
